Source: Rummagene, which extracts columns of genes from supplementary tables. Genes are given as human symbols even where the study used another organism, and not in the table's order.

Genes (36): ADGRE5, ANXA2, AP1S2, ARPC2, ARRB2, CALM1, CTSB, CTSC, CTSL, CXCL8, CYBB, DYNLT1, FCER1G, GRN, IER3, KLF2, KLRB1, LGALS3, LGMN, NPC2, OPTN, PKM, PMAIP1, PPT1, PRNP, PSAP, RBM3, RGS2, RHOG, S100A11, S100A9, SFT2D1, SP110, SRI, TAGLN2, TGFB1
Column: jgo-15-06-2613-supplementary.pdf-0-Gene

Paper: PMC11732361
